Paper: PMC4024624
Source: Rummagene, which extracts columns of genes from supplementary tables. Genes are given as human symbols even where the study used another organism, and not in the table's order.

Column: 1475-2891-13-43-S1.docx-0-Table_S1_Information_on_the_50_SNP_s_included_in_this_study_The_individual_SNPs_are_sorted_by_refSNP_rs_number_and_grouped_according_to_their_associated_trait_2
Caption: three cohorts. Hence, we ended up with a total of 50 SNPs (Additional file **1**)  Additional file 1: Table S1Information on the 50 SNP's included in this study. The individual SNPs are sorted by refSNP (rs) number and grouped according to their associated trait. Table S2. Baseline body weight (kg) and waist circumference (cm) pr. 100 mg/day higher ascorbic acid intake in the three cohorts. Results are presented both from the crude and the adjusted models. Table S3. SNP × ascorbic acid interaction in relation to annual change in body weight (kg/year) per 100 mg/day higher ascorbic acid intake in MONICA, DCH and INTER99 (β and p-value). The results are sorted by refSNP (rs) number and grouped according to their associated trait. Table S4. SNP × ascorbic acid interaction in relation to annual change in waist circumference (cm/year) per 100 mg/day higher ascorbic acid intake in MONICA, DCH and INTER99 (β and p-value). The results are sorted by refSNP (rs) number and grouped according to their associated trait. Figure S1. Annual change in body weight (kg/year) per 100 mg/day higher ascorbic acid intake in tertiles of the BMI associated SNP score. Figure S2. Interaction between genetic predisposition scores and dietary ascorbic acid in relation to change in waist circumference adjusted for concurrent change in body weight. Figure S3. Annual change in waist circumference (cm/year) per 100 mg/day higher ascorbic acid intake in tertiles of the WHR associated SNP score  Click here for file
Genes (40): ADAMTS9 CPEB4 CTNNBL1 DNAJC27 FAIM2 FTO GNPDA2 GPRC5B GRB14 HOXC13 KCTD15 LINGO2 LRP1B LY86 LYPLAL1 MAF MAP2K5 MC4R MSRA MTCH2 MTIF3 NEGR1 NFE2L3 NPC1 NRXN3 NUDT3 PCSK1 PFKP PRKD1 PTBP2 PTER QPCTL RPL27A RSPO3 SEC16B SLC39A8 TMEM160 TNNI3K TRA2B VEGFA
